Paper: PMC7527126
Source: Rummagene, which extracts columns of genes from supplementary tables. Genes are given as human symbols even where the study used another organism, and not in the table's order.

Column: ACB-53-245.nxml--Cytokine
Caption: (SCF). SCF is a pivotal growth factor that promotes the development of human MCs (**Table 1**)  The table below lists the growth factors and cytokines that are involved in MC growth and differentiation in human systems [9]SCFIL-3IL-4IL-5IL-6IL-9IL-10IFN-γNGFTGF-βGM-CSFTPO
Genes (9): IL9, IL10, KITLG, IL4, TPO, IL6, IL5, IL3, NGF
